Gene lists read by software from the paper's tables and supplementary files (Rummagene). Names were converted to human gene symbols, whatever the organism studied; row order is not kept.

Genes (5): IL10, IL17A, IL4, IL6, IL2
Column: 12865_2021_466_MOESM1_ESM.docx-3-Cytokines_pg_mL
Caption: Trucount tubes labeled A and B using a reverse sampling method. Then, anti-CD3 (clone:SK7)/CD45 (clone:2D**1**)  Additional file 1. Table S1-S3. The number and percentages of lymphocyte and CD4+T cell subset in different groups; Table S4. Cytokine levels in the RA-CAD and pure RA groups; Figure S1-S2. Phenotypic characterization of lymphocyte and CD4+T cell subsets via flow cytometry; Figure S3. Correlation between Treg number and disease activity indicators when a sample with uniquely high Treg number was excluded

Paper: PMC8680032
